Paper: PMC8762214
Gene lists read by software from the paper's tables and supplementary files (Rummagene). Names were converted to human gene symbols, whatever the organism studied; row order is not kept.

Column: Table_1.docx-3-var_names
Caption: mRNA and then used in the experiments. The siRNA sequence information is given in **Supplementary Table 1**  Click here for additional data file
Genes (24): AK4 ANKRD28 B4GALNT4 BRME1 C8B CBFA2T2 CLDN4 CYP3A5 CYP4A11 DDR2 DDX19B DERL1 NEIL1 PCDH7 PCYOX1 PLB1 PPAT PSORS1C1 SLC4A3 SPRY3 SYT5 VWDE ZDHHC2 ZRANB1
